Paper: PMC5968498
Gene lists read by software from the paper's tables and supplementary files (Rummagene). Names were converted to human gene symbols, whatever the organism studied; row order is not kept.

Column: 13000_2018_Article_714.nxml--Marker
Genes (8): BCL6 BCL2 FCER2 MME SH3PXD2A CD2 MYC CD5
